Paper: PMC11118320
Gene lists read by software from the paper's tables and supplementary files (Rummagene). Names were converted to human gene symbols, whatever the organism studied; row order is not kept.

Column: media-2.xlsx-Sheet1-Unnamed_10
Genes (9): ANKRD35 CRACDL HCN1 MAST4 OR10G3 PLXNB3 PPP1R3A SLIT2 VIP

Column: media-2.xlsx-Sheet1-Unnamed_16
Genes (9): FAU ID1 RPS18 RPS20 RPS21 RPS24 RPS27 RPS28 RPS29

Column: media-4.xlsx-Upregulated-Supplemental_Table_4_Upregulated_genes
Genes (516): ACTC1 ACTG2 ACTL8 ACTN3 ACY3 ADAM19 ADAMTS12 ADAMTS20 ADAMTS7 ADAMTS8 ADAMTSL3 ADCY1 ADD2 ADGRE5 ADGRF3 ADM ADORA2B ADRB3 AGAP1 AHCY AHRR AKR1E2 ANKLE1 ANKRD33B ANKRD37 ANKRD9 ANLN APBA2 APLN APOA1 ARHGAP11A ARHGAP11B ARHGEF39 ARID3C ARTN ASF1B ASIC1 ASPM ATAD3A ATF5 ATG9B ATP4A ATP5MC2 AURKA AURKB B3GLCT BASP1 BCL2L12 BDH1 BIN1 BIRC5 BLM BNIP3 BRINP2 BRINP3 BRIP1 BRME1 BUB1 BUB1B BZW2 C6orf118 CA9 CABLES2 CACNG5 CBLN2 CBS CCDC150 CCDC73 CCDC78 CCDC86 CCNB1 CCNB2 CCNE1 CCNF CD101 CDC20 CDC25A CDC25C CDC45 CDC50B CDC6 CDCA2 CDCA3 CDCA5 CDCA7 CDCA7L CDCA8 CDH18 CDK1 CDKN2A CDKN2C CDKN3 CDT1 CENPA CENPE CENPF CENPH CENPI CENPM CENPO CENPW CEP55 CEP72 CHAC1 CHAC2 CHAF1A CHAF1B CHCHD10 CHEK2 CHERP CHODL CHRNB4 CIMAP1C CKAP2 CKAP2L CKS2 CLDN3 CLDN9 CLSPN COL3A1 COL4A2 COL6A3 COL7A1 COTL1 COX5A COX8A CRACR2A CTLA4 DDN DDX11 DEPDC1 DEPDC1B DERL3 DHRS2 DIAPH3 DLEU7 DLGAP5 DNA2 DNAAF5 DNMT3B DOCK5 DRAXIN DTL E2F1 E2F2 E2F7 E2F8 EBF2 EEF1B2 EEF1G EIF4EBP1 ELAVL4 ELF4 EME1 EMILIN3 ENO1 ENO3 ENPP6 EPHA6 EPHA8 EPHB6 EPYC ERCC6L ESPL1 EXO1 EZH2 F12 F2RL3 FAM184B FAM43B FANCA FANCD2 FANCE FANCI FAT4 FBXO43 FEN1 FEV FGF23 FGFR4 FOXJ1 FOXM1 FSD1 FTCDNL1 GABRA5 GAL3ST3 GCAT GDF7 GINS4 GMNN GPC2 GPHA2 GPR19 GPR3 GPX7 GTSE1 GYPC H2AC11 H2AC13 H2AC15 H2AC25 H2BC11 H2BC13 H2BC14 H2BC15 H2BC17 H2BC5 H3C10 H3C11 H3C13 H3C4 H4C13 H4C14 H4C8 HASPIN HGF HJURP HK2 HMGB2 HMGB3 HMMR HNF4A HOXA10 HOXA13 HOXA9 HOXC11 HOXC12 HOXD10 HOXD11 HOXD9 HROB HSD17B11 HSD17B13 HSPD1 HTR6 HUNK HYCC1 IDH2 IGFN1 IHO1 IMPA2 INCENP IQGAP3 IRAK1 IRS4 KAZALD1 KCNA5 KCNG3 KERA KIAA1549 KIF11 KIF14 KIF15 KIF18A KIF18B KIF20A KIF23 KIF24 KIF2C KIF4A KIFC1 KLF1 KLHL17 KLHL4 KNL1 KNSTRN KPNA2 KRT31 LMNB1 LMNB2 LOXL2 LRFN4 LSM4 LUZP2 MAD2L1 MATK MCM10 MCM2 MCRIP2 MEIOB MEIOC MELK MESP1 MESP2 MEX3B MIF MIS18A MKI67 MMP1 MMP15 MND1 MPST MPV17L2 MS4A15 MT1A MTCL1 MTFP1 MTHFD2 MUC2 MXD3 MYBL2 MYC MYLK2 MYRF MYZAP MZT2A MZT2B NCAPD2 NCAPG NCAPH NDC80 NDE1 NDUFC2-KCTD14 NEIL3 NEK2 NETO2 NID1 NKAIN1 NKX2-5 NKX6-3 NOP16 NPM3 NRM NSD2 NT5DC2 NUDT1 NUDT8 NUF2 NUP210 NUSAP1 OGDHL OIP5 OLIG1 OLIG2 OPRD1 OR52L1 OR56A1 OR56A4 OR56A5 ORC1 OSR1 OSR2 OXER1 PABPC3 PAICS PAPOLB PAX1 PCBP3 PCDH7 PCDH9 PCDHA2 PCLAF PDCD5 PDE10A PDE1A PDE3B PDXP PFAS PGD PGM2L1 PIF1 PITX3 PIWIL1 PKMYT1 PLD5 PLK1 PLK4 PLOD1 PLPPR3 PNP POLQ POTEE POTEF POTEI POTEJ PPIF PPP1R14A PRC1 PRR11 PRSS21 PRSS35 PSAT1 PSRC1 PTTG1 PTX4 PXDN RAB3IL1 RAB42 RAC3 RACGAP1 RAD51 RAD54L RADIL RCC1 RCN3 RCOR2 RECQL4 RFPL4B RGS1 RGS2 RGS7 RHBDL1 RHEBL1 RHOBTB3 RIBC2 RIPPLY2 RNASEH2A RNF122 RNF144A RRM2 RUMY1 RUMY2 RUMY4 RUNX1T1 SACK1D SACS SCN5A SDF2L1 SERPINH1 SGCG SGO1 SGO2 SH2D2A SH3GL3 SHCBP1 SHMT2 SIX1 SIX4 SKA1 SKA3 SKP2 SLC17A8 SLC19A1 SLC1A5 SLC43A1 SLC44A4 SLC4A3 SLC6A3 SLC7A3 SLITRK3 SLITRK5 SNAP91 SNCB SORD SP9 SPAG5 SPC24 SPC25 SPSB4 SRM SRRM3 SSR4 STC2 STEAP1B SUSD2 SVEP1 SYCE2 TACC3 TBC1D4 TBXT TCERG1L TCF15 TEDC2 TERT TICRR TIMELESS TMEFF1 TMEM204 TMEM97 TMPRSS15 TMSB15A TMTC4 TNFRSF13C TNFRSF19 TNFRSF4 TNNT3 TONSL TOP1MT TOP2A TP53AIP1 TP53TG3C TPM1 TPX2 TRIB3 TRIL TRIM15 TRIP13 TROAP TRPM2 TSPAN11 TTK TYMS UBE2C UBE2S UBE2T UHRF1 ULBP3 UQCC3 UST VASH2 WDR62 WDR76 WNK2 XBP1 XIRP1 XKR5 XRCC2 XRCC3 ZFHX3 ZFHX4 ZNF296 ZNF695 ZNF93 ZP3 ZWINT ZYG11A

Column: media-4.xlsx-Upregulated-Unnamed_1
Genes (517): ACTC1 ACTG2 ACTL8 ACTN3 ACY3 ADAM19 ADAMTS12 ADAMTS20 ADAMTS7 ADAMTS8 ADAMTSL3 ADCY1 ADD2 ADGRE5 ADGRF3 ADM ADORA2B ADRB3 AGAP1 AHCY AHRR AKR1E2 ANKLE1 ANKRD33B ANKRD37 ANKRD9 ANLN APBA2 APLN APOA1 ARHGAP11A ARHGAP11B ARHGEF39 ARID3C ARTN ASF1B ASIC1 ASPM ATAD3A ATF5 ATG9B ATP4A ATP5MC2 AURKA AURKB B3GLCT BASP1 BCL2L12 BDH1 BIN1 BIRC5 BLM BNIP3 BRINP2 BRINP3 BRIP1 BRME1 BUB1 BUB1B BZW2 C6orf118 CA9 CABLES2 CACNG5 CBLN2 CBS CCDC150 CCDC73 CCDC78 CCDC86 CCNB1 CCNB2 CCNE1 CCNF CD101 CDC20 CDC25A CDC25C CDC45 CDC50B CDC6 CDCA2 CDCA3 CDCA5 CDCA7 CDCA7L CDCA8 CDH18 CDK1 CDKN2A CDKN2C CDKN3 CDT1 CENPA CENPE CENPF CENPH CENPI CENPM CENPO CENPW CEP55 CEP72 CHAC1 CHAC2 CHAF1A CHAF1B CHCHD10 CHEK2 CHERP CHODL CHRNB4 CIMAP1C CKAP2 CKAP2L CKS2 CLDN3 CLDN9 CLSPN COL3A1 COL4A2 COL6A3 COL7A1 COTL1 COX5A COX8A CRACR2A CTLA4 DDN DDX11 DEPDC1 DEPDC1B DERL3 DHRS2 DIAPH3 DLEU7 DLGAP5 DNA2 DNAAF5 DNMT3B DOCK5 DRAXIN DTL E2F1 E2F2 E2F7 E2F8 EBF2 EEF1B2 EEF1G EIF4EBP1 ELAVL4 ELF4 EME1 EMILIN3 ENO1 ENO3 ENPP6 EPHA6 EPHA8 EPHB6 EPYC ERCC6L ESPL1 EXO1 EZH2 F12 F2RL3 FAM184B FAM43B FANCA FANCD2 FANCE FANCI FAT4 FBXO43 FEN1 FEV FGF23 FGFR4 FOXJ1 FOXM1 FSD1 FTCDNL1 GABRA5 GAL3ST3 GCAT GDF7 GINS4 GMNN GPC2 GPHA2 GPR19 GPR3 GPX7 GTSE1 GYPC H2AC11 H2AC13 H2AC15 H2AC25 H2BC11 H2BC13 H2BC14 H2BC15 H2BC17 H2BC5 H3C10 H3C11 H3C13 H3C4 H4C13 H4C14 H4C8 HASPIN HGF HJURP HK2 HMGB2 HMGB3 HMMR HNF4A HOXA10 HOXA13 HOXA9 HOXC11 HOXC12 HOXD10 HOXD11 HOXD9 HROB HSD17B11 HSD17B13 HSPD1 HTR6 HUNK HYCC1 IDH2 IGFN1 IHO1 IMPA2 INCENP IQGAP3 IRAK1 IRS4 KAZALD1 KCNA5 KCNG3 KERA KIAA1549 KIF11 KIF14 KIF15 KIF18A KIF18B KIF20A KIF23 KIF24 KIF2C KIF4A KIFC1 KLF1 KLHL17 KLHL4 KNL1 KNSTRN KPNA2 KRT31 LMNB1 LMNB2 LOXL2 LRFN4 LSM4 LUZP2 MAD2L1 MATK MATR3 MCM10 MCM2 MCRIP2 MEIOB MEIOC MELK MESP1 MESP2 MEX3B MIF MIS18A MKI67 MMP1 MMP15 MND1 MPST MPV17L2 MS4A15 MT1A MTCL1 MTFP1 MTHFD2 MUC2 MXD3 MYBL2 MYC MYLK2 MYRF MYZAP MZT2A MZT2B NCAPD2 NCAPG NCAPH NDC80 NDE1 NDUFC2-KCTD14 NEIL3 NEK2 NETO2 NID1 NKAIN1 NKX2-5 NKX6-3 NOP16 NPM3 NRM NSD2 NT5DC2 NUDT1 NUDT8 NUF2 NUP210 NUSAP1 OGDHL OIP5 OLIG1 OLIG2 OPRD1 OR52L1 OR56A1 OR56A4 OR56A5 ORC1 OSR1 OSR2 OXER1 PABPC3 PAICS PAPOLB PAX1 PCBP3 PCDH7 PCDH9 PCDHA2 PCLAF PDCD5 PDE10A PDE1A PDE3B PDXP PFAS PGD PGM2L1 PIF1 PITX3 PIWIL1 PKMYT1 PLD5 PLK1 PLK4 PLOD1 PLPPR3 PNP POLQ POTEE POTEF POTEI POTEJ PPIF PPP1R14A PRC1 PRR11 PRSS21 PRSS35 PSAT1 PSRC1 PTTG1 PTX4 PXDN RAB3IL1 RAB42 RAC3 RACGAP1 RAD51 RAD54L RADIL RCC1 RCN3 RCOR2 RECQL4 RFPL4B RGS1 RGS2 RGS7 RHBDL1 RHEBL1 RHOBTB3 RIBC2 RIPPLY2 RNASEH2A RNF122 RNF144A RRM2 RUMY1 RUMY2 RUMY4 RUNX1T1 SACK1D SACS SCN5A SDF2L1 SERPINH1 SGCG SGO1 SGO2 SH2D2A SH3GL3 SHCBP1 SHMT2 SIX1 SIX4 SKA1 SKA3 SKP2 SLC17A8 SLC19A1 SLC1A5 SLC43A1 SLC44A4 SLC4A3 SLC6A3 SLC7A3 SLITRK3 SLITRK5 SNAP91 SNCB SORD SP9 SPAG5 SPC24 SPC25 SPSB4 SRM SRRM3 SSR4 STC2 STEAP1B SUSD2 SVEP1 SYCE2 TACC3 TBC1D4 TBXT TCERG1L TCF15 TEDC2 TERT TICRR TIMELESS TMEFF1 TMEM204 TMEM97 TMPRSS15 TMSB15A TMTC4 TNFRSF13C TNFRSF19 TNFRSF4 TNNT3 TONSL TOP1MT TOP2A TP53AIP1 TP53TG3C TPM1 TPX2 TRIB3 TRIL TRIM15 TRIP13 TROAP TRPM2 TSPAN11 TTK TYMS UBE2C UBE2S UBE2T UHRF1 ULBP3 UQCC3 UST VASH2 WDR62 WDR76 WNK2 XBP1 XIRP1 XKR5 XRCC2 XRCC3 ZFHX3 ZFHX4 ZNF296 ZNF695 ZNF93 ZP3 ZWINT ZYG11A

Column: media-4.xlsx-Downregulated-Supplemental_Table_4_Downregulated_genes
Genes (852): A2M ABCA8 ABCB1 ABHD12B ABI3BP ABLIM3 ACADL ACKR1 ACP5 ACSL5 ACSM5 ADAM28 ADAMTS16 ADAMTSL4 ADGRG6 ADH1B ADRA1B AKR1C3 ALDH8A1 ALOX15 ALOX5 ALPK1 ALPL ALS2CL AMIGO2 AMY2B ANGPTL5 ANKH ANKRD24 ANO3 ANXA1 ANXA9 AOAH AP3B2 APBA1 APOD APOL1 APOL3 AQP7 ARHGAP15 ARHGEF37 ARID5B ARL11 ASPA ASPN ATCAY ATL1 ATP1A2 ATP1A4 ATP8B4 AVIL AVPR2 BAMBI BARHL2 BCO2 BDNF BEND6 BEST1 BEX1 BEX5 BHLHE22 BHLHE40 BHLHE41 BMX BNIPL BRINP1 BTG2 BTK C10orf105 C17orf107 C1QL3 C1QTNF2 C1R C1S C1orf162 C3orf52 C4A C4B C5AR2 C6orf141 C7 CA8 CACNA1I CADM3 CADPS2 CALB2 CALCR CAMK1G CARD14 CARD6 CASP1 CASP4 CASS4 CATIP CBLN1 CBLN4 CBX7 CC2D2B CCDC144A CCDC159 CCDC170 CCDC69 CCL13 CCM2L CCN5 CCNA1 CCR3 CD163 CD1D CD1E CD200R1 CD22 CD226 CD300LB CD300LG CD33 CD4 CD44 CD59 CD84 CDH7 CDSN CEACAM4 CEACAM6 CES1 CFAP54 CFAP70 CFAP91 CFB CFI CFP CGNL1 CHGB CHI3L1 CHI3L2 CHIT1 CHRD CHRDL2 CHRM2 CHRM3 CHRNE CIITA CIMIP6 CLDN19 CLEC17A CLEC4A CLEC4E CLIC2 CLU CLXN CMA1 CMKLR2 CMYA5 CNMD CNR1 CNTD1 CNTNAP3 CNTNAP3B COL17A1 CORIN CP CPA3 CPEB2 CRB1 CRLF2 CRYBG1 CRYM CSF1R CSF2RB CSF3R CTAG2 CTCFL CTNNA2 CTSG CTSS CTXN3 CXCL1 CXCL16 CXCL5 CXCL6 CXCR1 CXCR2 CYP19A1 CYP4A22 CYP4B1 CYP4X1 CYP4Z1 CYSLTR1 CYYR1 DAB1 DAZ1 DCAF4L1 DCC DCST1 DCX DDO DDX25 DGKI DHRS9 DIO3 DIPK1C DKK3 DLEC1 DLG2 DLK1 DMBX1 DMD DNAH12 DNAH8 DNAH9 DNAJC22 DNALI1 DNASE1L3 DOCK2 DOCK3 DPEP3 DPP4 DPYD DPYSL3 DYNC1I1 DYNLT5 EBF1 ECM2 EDAR EDARADD EFCAB13 EGLN3 EGR2 EHF ELAPOR1 ELF5 ELL3 EMCN EMX2 EN1 ENPP3 EPAS1 EPHA3 ERBB2 EREG ERVFRD-1 ESR1 ESRP2 EVI2A EVI2B EZHIP F2RL2 F5 FAAH2 FABP4 FAM133A FAM135B FAM177B FAM181B FAM241A FAM47E FAP FCER1A FCER2 FCGR3B FERD3L FEZF1 FGD4 FGF12 FGF13 FGF14 FGF7 FGL2 FGR FHL5 FKBP5 FLRT3 FMO1 FMO2 FMO3 FMO4 FMOD FOXA1 FOXG1 FOXI2 FOXI3 FPGT-TNNI3K FRRS1L FRZB FSBP FSIP2 FXYD1 FYB2 GAB4 GABRA1 GABRB1 GALNT17 GAP43 GAPT GARIN1A GATA1 GATA6 GBP2 GBP3 GCH1 GCSAML GDAP1L1 GDF10 GFI1B GHRL GIMAP4 GIMAP6 GIMAP7 GIMAP8 GIPC2 GLDN GLIPR1L2 GLIS3 GLP2R GLS2 GNAO1 GP5 GPAT3 GPBAR1 GPR132 GPR139 GPR4 GPR62 GPR68 GPR83 GPRC5A GPX3 GRAP2 GREB1L GRIA1 GRIA4 GRIN2B GRIN3A GSAP GUCY1A2 H1-1 HABP2 HBA1 HBA2 HDAC9 HDC HECW1 HEMGN HES5 HLA-DMA HLA-DPA1 HLA-DPB1 HLA-DRB1 HLA-DRB5 HLF HOPX HPGD HPGDS HPSE2 HRH2 HRH4 HS3ST1 HS6ST2 HSF5 HSPB8 HTR1B IFI44L IFIT3 IFITM2 IGIP IGSF11 IL10RA IL13RA2 IL16 IL18R1 IL1A IL1R1 IL31RA IL33 IL33R IL34 IL5RA IL7R IMPG2 INSM1 INSYN2B IRAG1 ITGA10 ITGA6 ITGB3 ITGB4 ITGB7 ITM2B ITPR2 JCHAIN JUNB KANK1 KBTBD3 KCNA2 KCNA3 KCNAB1 KCNC3 KCND1 KCNE4 KCNH1 KCNH8 KCNJ15 KCNK10 KCNK4 KCNMB4 KCNN4 KCTD4 KCTD8 KHDRBS2 KIAA0040 KIAA0319 KITLG KLF5 KLHDC7B KLHL14 KLK10 KPNA7 KRT1 KRT14 KRT222 KRT6B KYNU L1TD1 LAIR1 LAMP5 LASP1NB LAT2 LAX1 LCN6 LDHD LEPR LGALS7 LGI4 LHFPL3 LHFPL4 LHX3 LIFR LILRA1 LILRA2 LILRB2 LIN7A LINGO2 LONRF3 LRRC2 LRRC52 LRRK2 LRRTM1 LSMEM2 LTF LXN LY75 LYNX1 LYPD5 LYVE1 M1AP MAK MAMDC2 MAOB MARCHF1 MARCO MAS1L MCF2 MCTP1 MDH1B MEF2C MEGF10 MFAP3L MFAP5 MGAT4C MIA MILR1 MLC1 MMP19 MMP7 MNDA MPIG6B MPL MRGPRX2 MRO MS4A14 MS4A2 MS4A4A MS4A4E MS4A7 MUC1 MYL3 MYLK3 MYMX MYOCOS MYOZ1 NAALAD2 NAALADL2 NALF1 NAP1L3 NCALD NCMAP NELL1 NFASC NFE2 NHLH1 NIM1K NKAPL NKX3-2 NLGN4X NLRP3 NMNAT2 NNMT NOSTRIN NPTXR NPY NR1D1 NR1D2 NRCAM NSG2 NTN1 NTN4 OGN OLFM4 OMD ONECUT2 OR13C2 OR13C4 OR13C9 OR1L8 OR2AE1 OR2L13 OR2L5 OR4F16 OR4F29 OR4F3 OR52N4 OR56B1 OR5B21 OR7D2 OR8A1 OSBPL10 OTX1 P2RX1 P2RY12 P2RY13 P2RY14 PAK3 PAK5 PALMD PAPPA PAPPA2 PAQR5 PAQR9 PARM1 PARP15 PARP9 PCARE PCDHB1 PCDHB13 PCDHB15 PCDHB16 PCDHB7 PCDHB8 PCDHGA1 PCDHGA10 PCDHGA11 PCDHGA2 PCDHGA6 PCDHGB6 PCED1B PCGF5 PDCD1LG2 PDLIM1 PDLIM5 PDZK1 PER3 PEX5L PGAM2 PGR PI15 PI16 PIPOX PKDREJ PKHD1 PLA1A PLA2G4C PLA2G7 PLA2R1 PLAAT3 PLAAT5 PLAG1 PLCD4 PLCXD3 PLD4 PLEKHA6 PLPPR4 PLSCR4 PON3 POU6F2 PPBP PPM1J PPP1R1B PPP2R2B PPP4R4 PRELP PRG2 PRG4 PRODH PROM2 PROS1 PRSS23 PRSS3 PRSS50 PRUNE2 PTAFR PTCHD4 PTGDR PTGER3 PTGS1 PTH2R PTPN22 PTPRB PURA RAB27B RAB28 RAB37 RAB3C RAB40A RAB44 RAB6C RAB6D RAI2 RAPGEF3 RARB RARRES1 RASGEF1A RASGRF2 RASGRP4 RBFOX1 RBP4 RD3 RERGL RFPL2 RGPD1 RGPD2 RGS13 RGS18 RHEX RIMS2 RIPOR2 RNASE6 RNF144B RNF183 RRAS RSPH6A RUFY3 RUNDC3B RUNX2 RXFP4 RXRG RYR2 RYR3 S100A16 S100A7A S100A8 S100B SAA2 SACK1F SAMD9 SAT1 SCG2 SCG3 SCIMP SCN2A SCN2B SCN3A SCN3B SCN8A SCRG1 SCUBE2 SDC4 SELE SELL SELP SERPINA3 SERPINB8 SERPINB9 SERPING1 SERPINI1 SERTM1 SEZ6 SFN SFRP1 SFRP4 SGCA SGIP1 SGMS2 SGSM1 SH3TC2 SHE SHTN1 SIAH3 SIGLEC15 SIGLEC6 SIGLEC8 SLC13A4 SLC14A1 SLC15A2 SLC17A6 SLC18A2 SLC22A1 SLC24A4 SLC26A1 SLC34A2 SLC37A2 SLC41A2 SLC45A3 SLC4A9 SLC52A1 SLC5A3 SLC60A1 SLC6A20 SLC7A2 SLC8A3 SLC9C2 SLCO4C1 SLITRK4 SLPI SMIM10L2B SNCA SNCG SNX31 SOD3 SORBS2 SORCS3 SOST SOWAHA SOX14 SOX21 SPATA22 SPATA6L SPECC1 SPINK2 SPON1 SRGN SRRM4 SST SSTR2 SSTR4 ST18 ST6GALNAC1 ST8SIA1 STEAP4 STMN2 STON2 STPG4 STX19 SULT1B1 SULT1E1 SYBU SYNC SYNPO2 SYP SYT12 SYT17 SYTL2 TACC1 TACR1 TAFA1 TAFA4 TAL1 TBXAS1 TDRD6 TEF TEK TERB1 TESPA1 TGFBR3 TGM3 THBS2 THBS4 THRB THSD7B TIMP4 TIPE2 TLCD2 TLL1 TLL2 TLR1 TLR10 TLR4 TLR7 TM4SF1 TMC8 TMCC3 TMED6 TMEM106A TMEM130 TMEM132D TMEM150C TMEM151B TMEM154 TMEM233 TMEM273 TMPRSS13 TMT1A TNF TNFRSF10A TNFRSF10C TNFRSF11A TNFRSF11B TNFRSF6B TNFSF8 TNR TNXB TOGARAM2 TPO TPSAB1 TPSB2 TPSD1 TPSG1 TRIM22 TRIM50 TRPV2 TRPV3 TSPAN7 TSPAN8 TTYH1 TULP1 TUNAR TXNIP UBE2L5 UPK3B USP43 VAV3 VGLL3 VIPR1 VSTM2A VWA5B1 VWC2L VXN WNT2B WWP2 XAF1 XDH ZBTB16 ZBTB20 ZMYND12 ZMYND15 ZNF208 ZNF365 ZNF366 ZNF483 ZNF540 ZNF648 ZNF676 ZNF728

Column: media-4.xlsx-Downregulated-Unnamed_1
Genes (853): A2M ABCA8 ABCB1 ABHD12B ABI3BP ABLIM3 ACADL ACKR1 ACP5 ACSL5 ACSM5 ADAM28 ADAMTS16 ADAMTSL4 ADGRG6 ADH1B ADRA1B AKR1C3 ALDH8A1 ALOX15 ALOX5 ALPK1 ALPL ALS2CL AMIGO2 AMY2B ANGPTL5 ANKH ANKRD24 ANO3 ANXA1 ANXA9 AOAH AP3B2 APBA1 APOD APOL1 APOL3 AQP7 ARHGAP15 ARHGEF37 ARID5B ARL11 ASPA ASPN ATCAY ATL1 ATP1A2 ATP1A4 ATP8B4 AVIL AVPR2 BAMBI BARHL2 BCO2 BDNF BEND6 BEST1 BEX1 BEX5 BHLHE22 BHLHE40 BHLHE41 BMX BNIPL BRINP1 BTG2 BTK C10orf105 C17orf107 C1QL3 C1QTNF2 C1R C1S C1orf162 C3orf52 C4A C4B C5AR2 C6orf141 C7 CA8 CACNA1I CADM3 CADPS2 CALB2 CALCR CAMK1G CARD14 CARD6 CASP1 CASP4 CASS4 CATIP CBLN1 CBLN4 CBX7 CC2D2B CCDC144A CCDC159 CCDC170 CCDC69 CCL13 CCM2L CCN5 CCNA1 CCR3 CD163 CD1D CD1E CD200R1 CD22 CD226 CD300LB CD300LG CD33 CD4 CD44 CD59 CD84 CDH7 CDSN CEACAM4 CEACAM6 CES1 CFAP54 CFAP70 CFAP91 CFB CFI CFP CGNL1 CHGB CHI3L1 CHI3L2 CHIT1 CHRD CHRDL2 CHRM2 CHRM3 CHRNE CIITA CIMIP6 CLDN19 CLEC17A CLEC4A CLEC4E CLIC2 CLU CLXN CMA1 CMKLR2 CMYA5 CNMD CNR1 CNTD1 CNTNAP3 CNTNAP3B COL17A1 CORIN CP CPA3 CPEB2 CRB1 CRLF2 CRYBG1 CRYM CSF1R CSF2RB CSF3R CTAG2 CTCFL CTNNA2 CTSG CTSS CTXN3 CXCL1 CXCL16 CXCL5 CXCL6 CXCR1 CXCR2 CYP19A1 CYP4A22 CYP4B1 CYP4X1 CYP4Z1 CYSLTR1 CYYR1 DAB1 DAZ1 DCAF4L1 DCC DCST1 DCX DDO DDX25 DGKI DHRS9 DIO3 DIPK1C DKK3 DLEC1 DLG2 DLK1 DMBX1 DMD DNAH12 DNAH8 DNAH9 DNAJC22 DNALI1 DNASE1L3 DOCK2 DOCK3 DPEP3 DPP4 DPYD DPYSL3 DYNC1I1 DYNLT5 EBF1 ECM2 EDAR EDARADD EFCAB13 EGLN3 EGR2 EHF ELAPOR1 ELF5 ELL3 EMCN EMX2 EN1 ENPP3 EPAS1 EPHA3 ERBB2 EREG ERVFRD-1 ESR1 ESRP2 EVI2A EVI2B EZHIP F2RL2 F5 FAAH2 FABP4 FAM133A FAM135B FAM177B FAM181B FAM241A FAM47E FAP FCER1A FCER2 FCGR3B FERD3L FEZF1 FGD4 FGF12 FGF13 FGF14 FGF7 FGL2 FGR FHL5 FKBP5 FLRT3 FMO1 FMO2 FMO3 FMO4 FMOD FOXA1 FOXG1 FOXI2 FOXI3 FPGT-TNNI3K FRRS1L FRZB FSBP FSIP2 FXYD1 FYB2 GAB4 GABRA1 GABRB1 GALNT17 GAP43 GAPT GARIN1A GATA1 GATA6 GBP2 GBP3 GCH1 GCSAML GDAP1L1 GDF10 GFI1B GHRL GIMAP4 GIMAP6 GIMAP7 GIMAP8 GIPC2 GLDN GLIPR1L2 GLIS3 GLP2R GLS2 GNAO1 GP5 GPAT3 GPBAR1 GPR132 GPR139 GPR4 GPR62 GPR68 GPR83 GPRC5A GPX3 GRAP2 GREB1L GRIA1 GRIA4 GRIN2B GRIN3A GSAP GUCY1A2 H1-1 HABP2 HBA1 HBA2 HDAC9 HDC HECW1 HEMGN HES5 HLA-DMA HLA-DPA1 HLA-DPB1 HLA-DRB1 HLA-DRB5 HLF HOPX HPGD HPGDS HPSE2 HRH2 HRH4 HS3ST1 HS6ST2 HSF5 HSPB8 HTR1B IFI44L IFIT3 IFITM2 IGIP IGSF11 IL10RA IL13RA2 IL16 IL18R1 IL1A IL1R1 IL31RA IL33 IL33R IL34 IL5RA IL7R IMPG2 INSM1 INSYN2B IRAG1 ITGA10 ITGA6 ITGB3 ITGB4 ITGB7 ITM2B ITPR2 JCHAIN JUNB KANK1 KBTBD3 KCNA2 KCNA3 KCNAB1 KCNC3 KCND1 KCNE4 KCNH1 KCNH8 KCNJ15 KCNK10 KCNK4 KCNMB4 KCNN4 KCTD4 KCTD8 KHDRBS2 KIAA0040 KIAA0319 KITLG KLF5 KLHDC7B KLHL14 KLK10 KPNA7 KRT1 KRT14 KRT222 KRT6B KYNU L1TD1 LAIR1 LAMP5 LASP1NB LAT2 LAX1 LCN6 LDHD LEPR LGALS7 LGI4 LHFPL3 LHFPL4 LHX3 LIFR LILRA1 LILRA2 LILRB2 LIN7A LINGO2 LONRF3 LRRC2 LRRC52 LRRK2 LRRTM1 LSMEM2 LTF LXN LY75 LYNX1 LYPD5 LYVE1 M1AP MAK MAMDC2 MAOB MARCHF1 MARCO MAS1L MCF2 MCTP1 MDH1B MEF2C MEGF10 MFAP3L MFAP5 MGAT4C MIA MILR1 MLC1 MMP19 MMP7 MNDA MPIG6B MPL MRGPRX2 MRO MS4A14 MS4A2 MS4A4A MS4A4E MS4A7 MUC1 MYL3 MYLK3 MYMX MYOCOS MYOZ1 NAALAD2 NAALADL2 NALF1 NAP1L3 NCALD NCMAP NELL1 NFASC NFE2 NHLH1 NIM1K NKAPL NKX3-2 NLGN4X NLRP3 NMNAT2 NNMT NOSTRIN NPTXR NPY NR1D1 NR1D2 NRCAM NSG2 NTN1 NTN4 OGN OLFM4 OMD ONECUT2 OR13C2 OR13C4 OR13C9 OR1L8 OR2AE1 OR2L13 OR2L5 OR4F16 OR4F29 OR4F3 OR52N4 OR56B1 OR5B21 OR7D2 OR8A1 OSBPL10 OTX1 P2RX1 P2RY12 P2RY13 P2RY14 PAK3 PAK5 PALMD PAPPA PAPPA2 PAQR5 PAQR9 PARM1 PARP15 PARP9 PCARE PCDHB1 PCDHB13 PCDHB15 PCDHB16 PCDHB7 PCDHB8 PCDHGA1 PCDHGA10 PCDHGA11 PCDHGA2 PCDHGA6 PCDHGB6 PCED1B PCGF5 PDCD1LG2 PDLIM1 PDLIM5 PDZK1 PER3 PEX5L PGAM2 PGR PI15 PI16 PIPOX PKDREJ PKHD1 PLA1A PLA2G4C PLA2G7 PLA2R1 PLAAT3 PLAAT5 PLAG1 PLCD4 PLCXD3 PLD4 PLEKHA6 PLPPR4 PLSCR4 PON3 POU6F2 PPBP PPM1J PPP1R1B PPP2R2B PPP4R4 PRELP PRG2 PRG4 PRODH PROM2 PROS1 PRSS23 PRSS3 PRSS50 PRUNE2 PTAFR PTCHD4 PTGDR PTGER3 PTGS1 PTH2R PTPN22 PTPRB PURA RAB27B RAB28 RAB37 RAB3C RAB40A RAB44 RAB6C RAB6D RAI2 RAPGEF3 RARB RARRES1 RASGEF1A RASGRF2 RASGRP4 RBFOX1 RBP4 RD3 RERGL RFPL2 RGPD1 RGPD2 RGS13 RGS18 RHEX RIMS2 RIPOR2 RNASE6 RNF144B RNF183 RRAS RSPH6A RUFY3 RUNDC3B RUNX2 RXFP4 RXRG RYR2 RYR3 S100A16 S100A7A S100A8 S100B SAA2 SACK1F SAMD9 SAT1 SCG2 SCG3 SCIMP SCN2A SCN2B SCN3A SCN3B SCN8A SCRG1 SCUBE2 SDC4 SELE SELL SELP SERPINA3 SERPINB8 SERPINB9 SERPING1 SERPINI1 SERTM1 SEZ6 SFN SFRP1 SFRP4 SGCA SGIP1 SGMS2 SGSM1 SH3TC2 SHE SHTN1 SIAH3 SIGLEC15 SIGLEC6 SIGLEC8 SLC13A4 SLC14A1 SLC15A2 SLC17A6 SLC18A2 SLC22A1 SLC24A4 SLC26A1 SLC34A2 SLC37A2 SLC41A2 SLC45A3 SLC4A9 SLC52A1 SLC5A3 SLC60A1 SLC6A20 SLC7A2 SLC8A3 SLC9C2 SLCO4C1 SLITRK4 SLPI SMIM10L2B SNCA SNCG SNX31 SOD3 SORBS2 SORCS3 SOST SOWAHA SOX14 SOX21 SPATA22 SPATA6L SPECC1 SPINK2 SPON1 SRGN SRRM4 SST SSTR2 SSTR4 ST18 ST6GALNAC1 ST8SIA1 STEAP4 STMN2 STON2 STPG4 STX19 SULT1B1 SULT1E1 SYBU SYNC SYNPO2 SYP SYT12 SYT17 SYTL2 TACC1 TACR1 TAFA1 TAFA4 TAL1 TBXAS1 TCEAL6 TDRD6 TEF TEK TERB1 TESPA1 TGFBR3 TGM3 THBS2 THBS4 THRB THSD7B TIMP4 TIPE2 TLCD2 TLL1 TLL2 TLR1 TLR10 TLR4 TLR7 TM4SF1 TMC8 TMCC3 TMED6 TMEM106A TMEM130 TMEM132D TMEM150C TMEM151B TMEM154 TMEM233 TMEM273 TMPRSS13 TMT1A TNF TNFRSF10A TNFRSF10C TNFRSF11A TNFRSF11B TNFRSF6B TNFSF8 TNR TNXB TOGARAM2 TPO TPSAB1 TPSB2 TPSD1 TPSG1 TRIM22 TRIM50 TRPV2 TRPV3 TSPAN7 TSPAN8 TTYH1 TULP1 TUNAR TXNIP UBE2L5 UPK3B USP43 VAV3 VGLL3 VIPR1 VSTM2A VWA5B1 VWC2L VXN WNT2B WWP2 XAF1 XDH ZBTB16 ZBTB20 ZMYND12 ZMYND15 ZNF208 ZNF365 ZNF366 ZNF483 ZNF540 ZNF648 ZNF676 ZNF728

Column: media-5.xlsx-TableS5-Supplemental_Table_5_NanoString_normalized_counts; media-5.xlsx-TableS5-Unnamed_1
Genes (50): A4GALT ALOX5 ALS2CL BTK CALB2 CAVIN2 CBX7 CD163 CD84 CRYGN CXCL1 CXCL5 CYP46A1 CYP4X1 CYP4Z1 DPYD DPYSL3 FGL2 FUCA1 GLP1R GRIA1 HEXA HHIP HLF HS3ST1 IL10RA IL16 KCNC3 LILRB5 NCALD NLRP3 P2RY13 PCDHGA2 PCSK1N PCSK2 PLEKHA6 RYR2 SERPINB9 SLC25A27 SLC34A2 SLC6A2 SLITRK4 SPINK2 STEAP4 SYNPO2 TEF TLR4 TMEM273 ZNF483 ZNF728
